Paper: PMC6221892
Gene lists read by software from the paper's tables and supplementary files (Rummagene). Names were converted to human gene symbols, whatever the organism studied; row order is not kept.

Column: 41398_2018_286_MOESM3_ESM.docx-0-Unnamed_1
Caption: in the Generation R study, but none survived correction for multiple testing (Tables S2, **S3**)  Table S3. Table of replication results for CpGs in DMRs identified in the ALSPAC study of depression in mid-pregnancy
Genes (8): LYNX1, SULF1, CYBA, HOXA6, HOXA5, SNED1, RGS1, BCL11B

Column: 41398_2018_286_MOESM2_ESM.docx-0-Unnamed_1
Caption: association in the Generation R study, but none survived correction for multiple testing (Tables **S2**)  Table S2. Table of replication results for CpGs in DMRs identified in the ALSPAC study of anytime depression
Genes (6): RASIP1, GNAS, NNAT, HFM1, CARTPT, ARL5C
